Paper: PMC10022811
Gene lists read by software from the paper's tables and supplementary files (Rummagene). Names were converted to human gene symbols, whatever the organism studied; row order is not kept.

Column: pone.0282772.s002.xlsx-DE_all-gene_name
Caption: top 10 differentially expressed genes in the experiment are shown in the Table 2 (**S2 File**)  Differentially expressed mRNA.(XLSX)  Click here for additional data file
Genes (271): ABCA6, ABCF2, ABI3BP, ACAD9, ACIN1, ADAM33, ADCK5, ADGRA3, AFAP1L2, AJUBA, ALDH3A2, AMDHD2, ANAPC7, ANO8, ANPEP, ANXA7, APBB3, APCDD1, APH1A, APP, AQP3, ARIH1, ARMC8, ARRB1, ARSA, ASNS, ATG4D, ATP12A, BDH2, BMP3, BOD1, BSDC1, BTBD1, C1GALT1C1, CAMSAP1, CASK, CCNC, CCNG2, CD2BP2, CDC42EP1, CDC42SE2, CDH11, CDK5RAP1, CEBPA, CEP95, CHP2, CIRBP, CLCA2, CLUH, CNOT6L, CNP, COL6A2, COL6A5, CRNKL1, CSNK1A1, CTSF, CUEDC2, CUL1, CWC22, CYTH1, DAAM1, DCAF16, DDHD1, DEDD, DENND5A, DERA, DMAC1, DMPK, DPF2, DPP8, DPYSL2, DZIP1, EEF2, EIF3F, EIF4G1, ELOF1, ETFDH, ETS1, EVI5, EXOC3, FAM13A, FAM193A, FAT2, FBXL6, FBXW12, FCER2, FCGRT, FRMD4B, FUBP1, GAA, GART, GPM6B, GTF2E2, GYPC, HAUS4, HECA, HIP1, HIP1R, HIPK1, HNRNPM, HOGA1, IFFO2, IGSF10, IKBKB, IL1R1, IL36R, IL6R, IL6ST, IMPACT, ITCH, ITPA, ITPRID2, JAML, JDP2, KANSL1, KCNK1, KLF9, KLK13, KMT2A, KMT2C, KRT2, LAMA4, LAT2, LMNA, LNX1, LONP2, LONRF3, LPIN2, LRIG1, LRRC57, LZTR1, M6PR, MAP3K3, MAPDA, MATN2, MBD2, MBIP, MED8, MFAP2, MFAP4, MFF, MGAT5, MINK1, MLX, MNAT1, MSRB3, MXRA8, MYH10, MYO19, MYO5A, NAMPT, NDNF, NDRG1, NDUFAF5, NFKB1, NFKBIA, NISCH, NUCKS1, NUDT4, NUFIP2, OCIAD2, OGFRL1, ORC4, OSBPL2, PAAF1, PAM, PANK1, PDGFRB, PDPN, PHF19, PKN2, PLAA, PLAT, PLGRKT, PODN, POLR2D, POSTN, PPDPF, PPIP5K2, PPP1R9B, PPP2R5C, PRKAR2A, PRKCH, PRNP, PRPF31, PRRG2, PTPN14, QRSL1, RAD51D, RBFA, RBP4, RCN2, REEP4, REPS1, RGS19, RHBDF2, RHNO1, RIOX2, RNASEK, RNF111, RNF144A, RNF214, RNF4, RNH1, RRP36, RWDD4, SAMD4A, SCAPER, SDF2L1, SDHD, SEMA6A, SERPINE2, SF3B2, SH3TC1, SHOC2, SIK1, SIRPA, SLC38A1, SLC39A10, SLC43A2, SLC44A1, SMARCB1, SMOX, SNRNP70, SNTB2, SNX8, SOAT1, SPTAN1, ST3GAL2, STAT3, STEAP4, STK11, STOX2, STRADA, SYNE1, SYNRG, SYVN1, TCF12, TCP11L2, TEAD3, THG1L, TMEM100, TMEM109, TMEM134, TMEM183A, TMEM208, TMEM63A, TMEM70, TMTC4, TNPO2, TPD52, TPM3, TRAK1, TRMT13, TSC22D3, TSEN15, TUT7, UCHL3, VSIG10L, WDR4, XPNPEP1, ZBTB33, ZBTB7B, ZC3HAV1, ZCCHC17, ZDHHC21, ZEB1, ZNF12, ZNF181, ZNF572, ZNF711

Column: pone.0282772.s002.xlsx-DE_up-gene_name
Caption: top 10 differentially expressed genes in the experiment are shown in the Table 2 (**S2 File**)  Differentially expressed mRNA.(XLSX)  Click here for additional data file
Genes (140): ABCF2, ACAD9, ADAM33, ADCK5, AFAP1L2, AJUBA, AMDHD2, ANAPC7, ANO8, ANXA7, APBB3, APCDD1, APH1A, APP, ARIH1, ATG4D, BDH2, BMP3, BOD1, BSDC1, C1GALT1C1, CASK, CCNC, CCNG2, CD2BP2, CDC42SE2, CDH11, CDK5RAP1, CEP95, CHP2, CIRBP, CLUH, CRNKL1, CSNK1A1, CUL1, CWC22, CYTH1, DAAM1, DCAF16, DEDD, DERA, DMAC1, DPYSL2, DZIP1, EIF4G1, ELOF1, ETFDH, FBXL6, FRMD4B, FUBP1, GART, HAUS4, HECA, HOGA1, IL36R, IL6R, IL6ST, IMPACT, ITCH, ITPA, KANSL1, KLF9, LAT2, LMNA, LNX1, LONP2, LPIN2, LRIG1, LRRC57, LZTR1, M6PR, MAPDA, MATN2, MBIP, MED8, MFAP4, MINK1, MNAT1, MYO5A, NDRG1, NDUFAF5, NISCH, NUDT4, ORC4, OSBPL2, PAAF1, PDGFRB, PKN2, PLAA, PLGRKT, PODN, POLR2D, PPIP5K2, PRKCH, PRNP, PTPN14, QRSL1, RAD51D, RCN2, REEP4, REPS1, RGS19, RHNO1, RIOX2, RNF214, RNH1, RRP36, RWDD4, SEMA6A, SF3B2, SH3TC1, SHOC2, SIK1, SLC39A10, SMARCB1, SMOX, STK11, STOX2, SYNRG, TCF12, THG1L, TMEM134, TMEM183A, TMEM208, TMEM70, TMTC4, TPD52, TRAK1, TRMT13, TSEN15, UCHL3, VSIG10L, WDR4, XPNPEP1, ZBTB33, ZCCHC17, ZDHHC21, ZNF12, ZNF572, ZNF711

Column: pone.0282772.s002.xlsx-DE_down-gene_name
Caption: top 10 differentially expressed genes in the experiment are shown in the Table 2 (**S2 File**)  Differentially expressed mRNA.(XLSX)  Click here for additional data file
Genes (157): ABCA6, ABI3BP, ACIN1, ADGRA3, ALDH3A2, ANPEP, ANXA7, AQP3, ARMC8, ARRB1, ARSA, ASNS, ATP12A, BSDC1, BTBD1, CAMSAP1, CASK, CCNG2, CDC42EP1, CDK5RAP1, CEBPA, CLCA2, CLUH, CNOT6L, CNP, COL6A2, COL6A5, CSNK1A1, CTSF, CUEDC2, CWC22, CYTH1, DDHD1, DENND5A, DERA, DMPK, DPF2, DPP8, EEF2, EIF3F, ETS1, EVI5, EXOC3, FAM13A, FAM193A, FAT2, FBXW12, FCER2, FCGRT, FRMD4B, FUBP1, GAA, GPM6B, GTF2E2, GYPC, HIP1, HIP1R, HIPK1, HNRNPM, IFFO2, IGSF10, IKBKB, IL1R1, ITCH, ITPRID2, JAML, JDP2, KANSL1, KCNK1, KLK13, KMT2A, KMT2C, KRT2, LAMA4, LAT2, LONRF3, MAP3K3, MBD2, MBIP, MFAP2, MFF, MGAT5, MLX, MSRB3, MXRA8, MYH10, MYO19, MYO5A, NAMPT, NDNF, NFKB1, NFKBIA, NUCKS1, NUFIP2, OCIAD2, OGFRL1, ORC4, PAM, PANK1, PDPN, PHF19, PLAT, POSTN, PPDPF, PPP1R9B, PPP2R5C, PRKAR2A, PRPF31, PRRG2, RBFA, RBP4, RHBDF2, RNASEK, RNF111, RNF144A, RNF214, RNF4, SAMD4A, SCAPER, SDF2L1, SDHD, SEMA6A, SERPINE2, SF3B2, SIRPA, SLC38A1, SLC43A2, SLC44A1, SNRNP70, SNTB2, SNX8, SOAT1, SPTAN1, ST3GAL2, STAT3, STEAP4, STOX2, STRADA, SYNE1, SYVN1, TCP11L2, TEAD3, TMEM100, TMEM109, TMEM63A, TNPO2, TPD52, TPM3, TRAK1, TSC22D3, TUT7, VSIG10L, ZBTB33, ZBTB7B, ZC3HAV1, ZEB1, ZNF181
